Paper: PMC3266236
Source: Rummagene, which extracts columns of genes from supplementary tables. Genes are given as human symbols even where the study used another organism, and not in the table's order.

Column: pone.0028931.s001.docx-0-Nearest_gene_s
Caption: or CAE measured in 2007. The associations by all 24 genotypes are summarized in **Table S1**  The associations between single nucleotide polymorphisms and subclinical atherosclerosis in the Young Finns Study population according to analysis of variance adjusted with age, sex and body mass index. Abbreviations: MAF, Mean Minor allele frequency; CIMT, carotid intima-media thickness; CAC, carotid artery compliance. *Maximal difference observed between genotypes. **low imputation quality. ***Tagging rs17465637.(DOCX)  Click here for additional data file
Genes (17): WDR12, ADAMTS7, MRAS, SORT1, SH2B3, PHACTR1, ANKS1A, MRPS6, ABO, PCSK9, HHIPL1, CXCL12, LDLR, PLPP3, ZC3HC1, TCF21, MIA3
